Paper: PMC12686428 (part 7 of 10)
Source: Rummagene, which extracts columns of genes from supplementary tables. Genes are given as human symbols even where the study used another organism, and not in the table's order.

Column: 12276_2025_1573_MOESM2_ESM.xls-Supplementary_Table_13-Unnamed_38
Genes (951): AARD, ABI1, ACAP3, ACTA2, ACTB, ACTG2, ACTN1, ACTN4, ACTR2, ACTR3, ADAM19, ADAM33, ADAMTS1, ADAMTS6, ADCY2, ADCY5, ADGRL3, ADIRF, ADM, AGL, AHCTF1, AHI1, AHNAK2, AHR, AIG1, AKAP1, AKAP12, AKAP9, AKR7A2, AKT1, ALDH1B1, ANAPC15, ANAPC16, ANGPT1, ANKMY2, ANKRD11, ANKRD12, ANKRD37, ANKRD40, ANKRD50, ANKRD65, ANKRD9, ANKS1A, ANO6, ANXA6, ANXA7, AOC3, AOPEP, APBA1, APBB3, APCDD1, APOC1, APPL1, ARB2A, ARF5, ARHGAP28, ARHGAP6, ARHGEF25, ARID4A, ARL2, ARL2BP, ARL3, ARL4A, ARL4C, ARL4D, ARMC8, ARMCX3, ARMCX6, ARPP19, ARRB1, ARSI, ARSK, ASB2, ASIC1, ATF4, ATL2, ATOSA, ATP1B3, ATP2B4, ATP5F1B, ATP5IF1, ATP5ME, ATRX, B3GALNT2, B3GALT2, BABAM2, BAG2, BAG5, BARD1, BAZ2B, BBX, BCHE, BCL7C, BCLAF1, BDKRB2, BDP1, BEND5, BIN1, BLOC1S1, BLTP1, BLVRB, BMERB1, BMPR1A, BNC2, BOK, BPHL, BRD7, BTBD7, BTG1, BZW2, C12orf75, C14orf132, C1QL1, C1QTNF2, C3orf70, C5orf24, CAB39L, CABCOCO1, CACHD1, CACNA1H, CADM3, CAMK2G, CAP1, CAP2, CAPZA2, CAST, CAV1, CAV2, CAVIN3, CBR1, CBX1, CBX6, CBY1, CCDC107, CCDC69, CCDC88A, CCDC91, CD151, CD200, CD9, CD99, CDC42BPA, CDC42EP3, CDC50A, CDC73, CDCA7, CDH6, CEBPZ, CELF2, CEP290, CEP85L, CERS6, CERT1, CES1, CETN2, CFAP36, CFAP97, CFL2, CHCHD10, CHD3, CHL1, CHLSN, CHMP4C, CILK1, CITED4, CKB, CKS1B, CLDN23, CLDND1, CLIC4, CLIP3, CLMP, CLXN, CMIP, CNBP, CNN1, CNTNAP3B, COL13A1, COL4A2, COQ7, CORO1C, COX20, COX6A1, COX7A1, COX8A, COXFA4, CPED1, CREB1, CRPPA, CRYAB, CSRP1, CSRP2, CTPS1, CTSL, CUEDC1, CXCR4, CYB5D2, CYC1, CYFIP2, CYSLTR1, DACH1, DACT3, DARS1, DBN1, DCHS1, DCLK1, DCTN2, DDAH2, DDX3Y, DDX46, DEGS1, DEK, DHX36, DIO2, DIPK1A, DIPK2A, DIRAS1, DIXDC1, DMD, DMPK, DNAAF9, DNAJC27, DOCK5, DORIP1, DPEP2, DSEL, DST, DSTN, DTNA, DTX3, DUSP22, DYNC1I2, DYNC2I1, DYNLRB1, DYNLT3, ECHDC3, ECHS1, ECI1, EDNRB, EHBP1, EHBP1L1, EHD2, EIF1AX, EIF1AY, EIF4G2, EMD, EML1, ENAH, ERCC6L2, ESF1, EXOC2, EXOC6B, FAM114A1, FAM117A, FAM168A, FAM229B, FAM89B, FAR2, FAT1, FAT4, FBN2, FBXL22, FBXL7, FBXO17, FBXO3, FBXO30, FBXO9, FERMT2, FEZ2, FGD4, FGF2, FHL1, FHL3, FILIP1, FJX1, FLNA, FLNC, FLRT2, FMNL2, FN1, FNBP1, FOSL2, FOXF2, FUT8, FXYD1, GADD45G, GALM, GAS6, GBE1, GBP1, GBP2, GCC2, GCLC, GDNF, GFOD1, GFRA1, GINM1, GIPC3, GJA1, GKAP1, GLCCI1, GLI1, GLIPR1, GLIPR2, GLRX5, GNA13, GNAO1, GNAQ, GNG7, GPATCH2, GPATCH2L, GPCPD1, GPM6B, GPR137B, GPR161, GPR162, GPR63, GPRC5A, GRB2, GRHPR, GSK3A, GSTM3, GTF2F2, H1-10, H2AZ1, H2AZ2, H4C3, HAAO, HEPH, HEXIM1, HHIP, HIGD1A, HIGD2A, HIPK2, HIVEP2, HMG20B, HMGB1, HMGB2, HMGN2, HMGN5, HNRNPH3, HOXA10, HOXA11, HOXA13, HOXA3, HP1BP3, HPSE2, HSD17B6, HSPA13, HSPA4L, HVCN1, ICA1L, ID4, IFI35, IFT25, IGF1R, IL11RA, IL1RAPL1, ILK, IMPA2, INPP5A, INSYN2A, INTS12, INTS6, INTU, IP6K2, IPCEF1, IQGAP1, IRAG1, IRS1, ISL1, ISOC1, ISOC2, ITGA2, ITGA4, ITGA8, ITGA9, ITGB1, ITGB8, ITM2C, ITPK1, ITPR1, ITPRID2, JAG1, JAM3, JCHAIN, JPH2, KALRN, KANK1, KANK2, KCNH2, KCNJ3, KCNMB1, KCNMB4, KCTD10, KCTD15, KCTD3, KDM5D, KDM7A, KGD4, KIF13B, KIF5B, KITLG, KLHL13, KLHL23, KLHL42, KLHL5, KMT2A, KMT2E, KMT5A, KPNA5, KRAS, LAG3, LBR, LCORL, LDAF1, LDLRAD3, LGMN, LIMS2, LIPA, LIX1L, LMCD1, LMO4, LMOD1, LNPEP, LPP, LRP10, LRP12, LRP6, LRRC17, LRRC3B, LRRFIP1, LRRK2, LTBP1, LTN1, LUC7L3, LUZP2, LYRM7, LYST, LZTS2, MAB21L2, MACF1, MACROD2, MACROH2A1, MAF, MAF1, MAMDC2, MAN1A1, MANBAL, MAOB, MAP1LC3A, MAP3K20, MAP4K3, MAPKBP1, MAPRE1, MARVELD1, MBNL1, MCTP1, MCU, ME1, ME2, MED21, MFAP5, MFSD6, MGLL, MGST3, MICAL1, MICAL2, MICAL3, MICOS10, MICU1, MID1IP1, MINDY2, MLLT3, MLXIP, MMP23B, MOB1B, MOB2, MORF4L2, MPRIP, MRGPRF, MRPL33, MRPL42, MSRB2, MSRB3, MTCL1, MTCL2, MTSS1, MXRA7, MXRA8, MYADM, MYEF2, MYH11, MYL6, MYL9, MYLIP, MYLK, MYO9B, MYOCD, MYOZ3, NAALADL1, NABP1, NAV1, NBL1, NCAM1, NDNF, NDUFAF4, NDUFAF5, NDUFB10, NDUFB4, NDUFB7, NDUFB9, NDUFS5, NECTIN3, NEGR1, NEK7, NELL1, NEMF, NEO1, NEXN, NFE2L2, NFIC, NFIX, NHLRC2, NIBAN1, NID1, NIPAL3, NIPBL, NIPSNAP2, NKX2-3, NLGN1, NLGN4X, NME4, NOS1AP, NOTCH2, NPNT, NPTN, NR1D2, NR3C2, NREP, NRP2, NTN1, NTRK3, NXPE3, OLA1, OLFM1, ORAI1, OSBPL6, OSR1, P2RX1, P2RY14, PAFAH1B1, PALLD, PAPSS1, PARVA, PAWR, PBRM1, PCBD1, PCDH11Y, PCDH19, PCDH7, PCDHB4, PCF11, PCNP, PCSK7, PCTP, PDE4D, PDE5A, PDE7B, PDGFC, PDIA5, PDLIM3, PDLIM5, PDLIM7, PDZRN3, PELI2, PER3, PFKP, PFN1, PGM5, PGRMC1, PHC1, PHC3, PHF14, PHGDH, PHIP, PHLDA3, PHLDB2, PIANP, PIAS1, PIGU, PIK3IP1, PITPNB, PITPNM2, PITX1, PJA2, PKD1, PKIA, PLA2G2C, PLEKHA5, PLEKHO1, PLK2, PLN, PLP2, PLS3, PMS1, PNMA1, POLD2, POLE4, POLR1F, POLR2E, PPA2, PPDPF, PPFIA2, PPFIBP1, PPIC, PPIG, PPP1CC, PPP1R12A, PPP1R12B, PPP1R14A, PPP1R3B, PPP2R5E, PRDM6, PRDX3, PREB, PRIMA1, PRKAR2A, PRKAR2B, PRMT2, PRNP, PROM1, PRRX2, PRUNE2, PSD3, PSD4, PTCH1, PTGER3, PTGFRN, PTGR3, PTMS, PTPRF, PTS, QTMAN, R3HCC1, RAB23, RAB38, RAB3D, RAB9B, RABGAP1, RACGAP1, RAD21, RAI2, RALGPS2, RAMP3, RAP1A, RASSF2, RBBP7, RBFOX1, RBFOX2, RBM25, RBM38, RBM42, RBPJ, RBPMS, RBPMS2, RCAN2, RCAN3, RCN1, RCOR1, RCSD1, RDX, REEP3, RERE, RERG, REV3L, RGS1, RGS10, RGS11, RGS2, RGS9, RHOJ, RIMKLB, RIPK1, RNASEH2B, RNF11, RNF167, RNF38, RNF5, RO60, ROCK1, ROCK2, RORB, RPRD1B, RPS6KA2, RSRP1, RSU1, RTL8A, RTL8C, RTN4, RYBP, S100A4, S100A6, SALL1, SAMD11, SARM1, SBDS, SBNO1, SCARA3, SCD5, SCOC, SDC3, SDHD, SEL1L, SELENOM, SELENOW, SEMA3B, SEMA3C, SEMA3D, SEMA6A, SEMA6D, SENP6, SEPTIN10, SEPTIN9, SERTAD3, SETBP1, SETD1B, SETMAR, SGCA, SGCB, SH3BGRL, SH3PXD2A, SHISA4, SHROOM3, SIGIRR, SINHCAF, SIRAL2, SIVA1, SKAP2, SLC24A3, SLC26A2, SLC2A4, SLC2A4RG, SLC2A8, SLC30A8, SLC39A3, SLC4A7, SLC66A3, SLC8A1, SLF2, SLFN13, SLK, SLMAP, SMAD9, SMARCA5, SMIM10, SMS, SMTN, SMYD4, SNAPIN, SNCAIP, SNTA1, SNX21, SNX6, SOCS2, SORBS1, SORT1, SOSTDC1, SOX4, SPAG16, SPESP1, SPOCD1, SPON1, SPOP, SPTSSA, SRF, SRSF3, SRSF4, SRSF7, SSBP2, SSBP4, SSH3, SSX2IP, ST6GALNAC3, ST6GALNAC4, ST8SIA1, STAMBP, STAT5B, STK39, STMN1, STOX1, STOX2, STRN3, STX12, STX7, STX8, SUN1, SUN2, SUPT4H1, SVIL, SYDE2, SYNCRIP, SYNE2, SYNJ2BP, SYNPO2, SYT1, SYT10, SYTL2, TAGLN, TAPT1, TBC1D1, TBC1D32, TBCB, TBCC, TBX3, TBXA2R, TCEAL1, TCEAL3, TCEAL4, TCF7L1, TCF7L2, TCIM, TEAD1, TEAD3, TEF, TES, TET1, TFDP2, TGFB1I1, TGFBR3, TGM2, THRA, THRB, THSD4, THYN1, TIMP2, TIPE1, TLE4, TLN1, TM4SF1, TMED4, TMEM106B, TMEM131L, TMEM14A, TMEM150C, TMEM200B, TMEM35A, TMEM43, TMEM47, TMEM64, TMEM65, TMOD1, TMTC2, TMTC3, TNFRSF19, TNFSF12, TNRC18, TNRC6B, TNS1, TOP2B, TOR1AIP1, TOX3, TP53INP2, TPD52L2, TPI1, TPM1, TPM2, TRAF5, TRAPPC2, TRERF1, TRMT10C, TRMT61A, TRNP1, TRPC6, TRPS1, TSHZ3, TSPAN12, TSPAN15, TSPAN18, TSPAN2, TSPOAP1, TTC3, TTC32, TTI1, TTLL7, TUBA1A, TUBB2A, TUBB6, TUT4, TXNDC15, TXNRD1, UBE2D2, UBE2E3, UBE2N, UBE2V2, UFL1, UFSP2, UIMC1, ULK2, UNC13B, UNC45A, UPF3A, UQCR11, UQCRC2, USP9X, USP9Y, UTP11, UTRN, UTY, VASP, VAT1, VAT1L, VCL, VEZF1, VIPR2, VPS36, VSTM2L, VWA1, WDR1, WDR82, WFDC1, WFDC2, WLS, WNT2B, WWTR1, YPEL5, YTHDC1, ZBTB38, ZC2HC1A, ZC3H13, ZEB2, ZFAND1, ZFYVE21, ZMIZ1, ZNF248, ZNF292, ZNF32, ZNF428, ZNF429, ZNF441, ZNF503, ZNF536, ZNF644, ZNF704, ZNF711, ZNF827, ZNF830, ZP1, ZRANB2, ZSCAN18, ZYX

Column: 12276_2025_1573_MOESM2_ESM.xls-Supplementary_Table_13-Unnamed_40
Genes (30): ACTA2, ADIRF, BGN, C11orf96, CALD1, COL18A1, COL4A1, COX4I2, COXFA4L2, CSRP2, DSTN, FRZB, HIGD1B, IGFBP5, IGFBP7, MAP1B, MFGE8, MYH11, MYL9, MYLK, NOTCH3, PDGFRB, PLN, PPP1R14A, RGS5, SOD3, SPARCL1, TAGLN, TPM1, TPM2

Column: 12276_2025_1573_MOESM2_ESM.xls-Supplementary_Table_13-Unnamed_41
Genes (30): AEBP1, ASPN, BGN, CALD1, COL10A1, COL11A1, COL12A1, COL1A1, COL1A2, COL3A1, COL5A1, COL5A2, COL6A1, COL6A2, COL6A3, CTHRC1, CTSK, CXCL14, FN1, LUM, MMP11, MMP2, POSTN, RARRES2, SFRP2, SFRP4, SPARC, TAGLN, THBS2, VCAN

Column: 12276_2025_1573_MOESM2_ESM.xls-Supplementary_Table_13-Unnamed_42
Genes (27): ADH1B, APOD, C1R, C1S, C3, C7, CCDC80, CCL2, CFD, CXCL12, CXCL8, DCN, EFEMP1, FBLN1, GPX3, LUM, MFAP4, MGP, MT2A, NNMT, PLA2G2A, RARRES2, SERPINF1, SERPING1, SOD2, SPARC, TIMP1

Column: 12276_2025_1573_MOESM2_ESM.xls-Supplementary_Table_13-Unnamed_43
Genes (30): ADH1B, APOD, C1R, C1S, C3, C7, CCDC80, CCN1, CCN2, CFD, COL1A2, COL3A1, COL6A2, DCN, DPT, FBLN1, GSN, IGFBP5, IGFBP6, LUM, MFAP4, MGP, MMP2, PCOLCE, PLAC9, PTGDS, RARRES2, SERPINF1, SFRP2, SFRP4

Column: 12276_2025_1573_MOESM2_ESM.xls-Supplementary_Table_13-Unnamed_44
Genes (26): ADH1B, APOD, C1R, C1S, C3, C7, CCDC80, CCL2, CXCL12, CXCL8, DCN, EFEMP1, GEM, HMOX1, IGFBP5, IGFBP6, LUM, MFAP4, MGP, NNMT, PLA2G2A, RARRES2, SERPINF1, SERPING1, SOD2, TIMP1

Column: 12276_2025_1573_MOESM2_ESM.xls-Supplementary_Table_13-Unnamed_45
Genes (30): A2M, C11orf96, CALD1, CLDN5, COL4A1, COL4A2, COXFA4L2, CRIP2, FLT1, GNG11, HIGD1B, HSPG2, IGFBP3, IGFBP7, INSR, MYL9, NHERF2, PLPP1, PLPP3, PLVAP, RAMP2, RGCC, RGS5, SPARC, SPARCL1, SPRY1, STC1, TCF4, TIMP3, VWF

Column: 12276_2025_1573_MOESM2_ESM.xls-Supplementary_Table_13-Unnamed_46
Genes (30): ABCA8, ALDH1A1, AP1S2, CD9, CDH19, CLU, CNN3, CRYAB, FXYD1, GPM6B, GPR155, LGI4, MAL, MATN2, MIA, MPZ, MYOT, NDRG2, NRXN1, PLP1, PMP22, PRNP, S100B, SCN7A, SEMA3B, SPARC, TMEM176A, TMEM176B, TPPP3, TUBA1A

Column: 12276_2025_1573_MOESM2_ESM.xls-Supplementary_Table_13-Unnamed_47
Genes (30): ACTA2, ADAMTS1, ADAMTS4, BGN, CALD1, CAVIN3, CD163, COL4A1, COL4A2, COX4I2, COXFA4L2, CRISPLD2, FRZB, GJA4, HIGD1B, LHFPL6, MAP1B, MCAM, MYL9, MYLK, NOTCH3, PDGFRB, PLAC9, PPP1R14A, RGS5, SPARCL1, STEAP4, SYNPO2, TAGLN, TPM2

Column: 12276_2025_1573_MOESM2_ESM.xls-Supplementary_Table_13-Unnamed_48
Genes (773): ABCA8, ABCA9, ABCC9, ABCE1, ABCF2, ABHD5, ABI3BP, ABL1, ABL2, ABLIM1, ACADVL, ACKR3, ACLY, ACSL4, ACTB, ACTG1, ADAM33, ADAMTS1, ADAMTS15, ADAMTS4, ADAMTSL4, ADD3, ADGRD1, ADH1B, ADIRF, ADRM1, ADSS2, AFF4, AFG3L2, AGO2, AHCTF1, AHNAK, AHR, AHSA1, AKAP12, AKIRIN1, AKIRIN2, AKR1C1, AKR1C2, AKR1C3, ALDH1A3, ALDOA, ALG13, ALKBH2, AMD1, ANGPTL1, ANGPTL4, ANK2, ANXA1, ANXA2, ANXA5, AOX1, APLP2, APOD, APP, APPL1, ARC, ARF1, ARHGAP10, ARID5B, ARL4D, ARL5A, ARL6IP1, ARPC5L, ASS1, ATP13A3, ATP1A1, ATP1B3, ATP6V0C, B4GALT1, BAG1, BAIAP2, BAZ1A, BCCIP, BCHE, BCL3, BDKRB1, BDKRB2, BIN1, BMERB1, BNIP2, BOC, BRIX1, BST1, BTG3, BZW1, BZW2, C16orf89, C1QBP, C1QTNF3, C1orf21, C3, C7, CAB39L, CADM3, CALHM2, CAMK1, CAPN2, CBLB, CBR3, CCDC47, CCDC80, CCDC85B, CCL2, CCN5, CCND2, CCNH, CCNT1, CCPG1, CCT2, CCT3, CCT4, CCT5, CCT6A, CCT7, CCT8, CD200, CD248, CD302, CD34, CD44, CD55, CD59, CD68, CD74, CDC42EP2, CDC42EP4, CDC42SE1, CDK17, CDKN1A, CEBPD, CEBPZ, CELF2, CENPW, CFB, CFD, CFH, CFI, CHD1, CHRDL1, CILP, CKB, CLCF1, CLDN11, CLDND1, CLEC3B, CLINT1, CLIP1, CLTB, CLU, CNBP, CNN1, COL14A1, COQ10B, COTL1, CPE, CPQ, CPXM1, CPXM2, CPZ, CRABP2, CREB5, CREG1, CREM, CRIP1, CRISPLD2, CRTAP, CSNK1A1, CSNK1D, CST3, CTNNAL1, CTSF, CTSH, CTSL, CXCL12, CYBRD1, CYCS, CYP1B1, CYSTM1, DAB2, DBN1, DCAF13, DCBLD2, DCLK1, DCN, DCUN1D5, DDAH2, DDOST, DDX18, DDX21, DDX24, DDX27, DDX3Y, DDX5, DHRS3, DHX15, DHX36, DIMT1, DKC1, DNAJA1, DNAJA2, DNAJB9, DNAJC2, DNMBP, DNTTIP2, DOK5, DUSP5, DUSP6, EBF1, EBNA1BP2, EEF1G, EFEMP1, EGFR, EGR3, EIF1, EIF1AX, EIF1B, EIF2S1, EIF3A, EIF3J, EIF3M, EIF4A1, EIF4A3, EIF4E, EIF4G1, EIF4G2, EIF5, EIF5A, EIF5B, ELF1, ELL2, ELOVL5, EMD, EMILIN2, EMP1, EMP3, ENO1, EPB41L3, EPHX1, EPS8, ERRFI1, ESYT2, ETF1, EVA1C, EXOSC4, F10, F3, FAIM2, FAM180A, FAT1, FBL, FBLN1, FBLN2, FBLN5, FBN1, FCGRT, FEM1C, FERMT2, FGF2, FGF7, FGFR1, FHL1, FHL2, FILIP1, FKBP1A, FLNC, FOSL1, FOSL2, FST, FSTL1, FSTL3, FUNDC2, FUS, FXYD1, FXYD5, FZD4, G3BP1, GABARAP, GABARAPL1, GABPB1, GART, GAS7, GATA6, GBE1, GCLM, GFPT2, GFRA1, GLIS3, GLUL, GNB2, GNG11, GNG12, GNL2, GNL3, GNPNAT1, GNPTG, GNS, GPATCH4, GPCPD1, GPNMB, GPRC5A, GPX3, GRPEL1, GRWD1, GSN, GSPT1, GSTM3, GSTM5, GTF2B, GTPBP4, GUSB, GYPC, H2AX, HAS1, HAS2, HEG1, HIF1A, HIGD1A, HIPK3, HLA-DRB1, HMGA1, HMOX1, HNRNPA0, HNRNPA2B1, HNRNPAB, HNRNPDL, HNRNPF, HNRNPH3, HNRNPK, HNRNPU, HRH1, HSD3B7, HSP90AB1, HSPA14, HSPA4, HSPA9, HSPB6, HSPB8, HSPD1, HSPE1, HSPH1, HTRA3, HYCC1, IDI1, IFI16, IFITM2, IGF1, IGF2, IGFBP4, IGFBP5, IGFBP6, IGSF10, IL11RA, IL1R1, IL33, IL6ST, ILF2, IMP4, INPP1, INSIG1, IPO7, ITGA5, ITIH5, ITM2A, ITM2B, IVNS1ABP, JAG1, JMJD1C, KAZN, KCTD20, KDM6B, KLF3, KLF4, KLF9, KLHL21, KPNA2, KPNA4, LAMB2, LAMC1, LARP4, LARP6, LDHA, LDLR, LEPR, LGALS3, LHFPL2, LIMA1, LMNA, LRP1, LRRC59, LRRN4CL, LSP1, LTBP4, LTBR, LXN, LYAR, MAFF, MAP1B, MAP2K1, MAP2K3, MAP3K8, MAPK1IP1L, MAPRE1, MAT2A, MBNL1, MEDAG, MEST, METAP2, METRNL, MFAP5, MFSD1, MGAT1, MGP, MGST1, MIF, MLF2, MLLT11, MPZL1, MRGPRF, MRTO4, MSX1, MT1A, MT1E, MT1M, MT1X, MT2A, MTCH1, MTHFD2, MYC, MYO1E, NAA15, NAA50, NABP1, NAF1, NAMPT, NAPA, NCALD, NDEL1, NDRG1, NEGR1, NFATC1, NFE2L2, NFIA, NFIB, NFIL3, NGDN, NGRN, NIFK, NIP7, NME1, NME2, NNMT, NOB1, NOLC1, NOP16, NOP2, NOP56, NOP58, NPM1, NR4A1, NR4A3, NRIP1, NT5E, NUCLEOLIN, NUDT4, NUFIP2, NUP153, NUP98, NXT1, OAF, OGN, OSMR, OSR1, PA2G4, PAICS, PAK1IP1, PAK2, PAMR1, PCBP1, PCBP2, PCGF5, PCOLCE2, PCYOX1, PDE4D, PDGFRL, PDK4, PDLIM4, PEA15, PER1, PFDN2, PFKP, PGD, PHF20, PHGDH, PHLDB1, PHLDB2, PI16, PID1, PIGT, PIM1, PIM3, PITHD1, PITPNB, PLA2G2A, PLA2G5, PLAAT3, PLAC9, PLAUR, PLBD1, PLIN2, PLSCR1, PLSCR4, PLTP, PLXDC1, PNN, PNO1, PNPLA2, PNPLA8, PNRC1, PODN, POLR1C, POLR1E, PPIA, PPP2R2A, PPRC1, PPTC7, PRCP, PRDX1, PRDX3, PRDX6, PROS1, PRRC2C, PSAP, PSMA6, PSMD11, PSMD12, PTBP1, PTGDS, PTGES3, PTGIS, PTP4A1, PTPRS, PTRH2, PTX3, PUF60, PXDC1, PXN, RAB7A, RABGEF1, RAD23B, RAMP2, RAN, RANBP2, RARRES1, RBM25, RBM39, RBM4, RBMS1, RDH10, REL, REXO2, RFK, RHEB, RHOQ, RIOK1, RLF, RNASE4, RNF13, RNF149, RNH1, RNPS1, RPF2, RRP1, RRP15, RSL1D1, RSPO3, RTN3, RTN4, S100A10, S100A16, S100A4, SAFB2, SAMHD1, SAT1, SBDS, SCAF4, SCARA3, SCARA5, SCGB3A1, SCML1, SCPEP1, SDC4, SDCBP, SDHD, SEH1L, SELENBP1, SEMA3B, SEMA3C, SERBP1, SERPINE1, SERPINF1, SERPING1, SERTAD2, SF1, SFPQ, SFRP1, SFRP2, SFRP4, SGCE, SGK1, SH3BGRL3, SH3BP5, SLBP, SLC16A1, SLC16A7, SLC19A2, SLC20A1, SLC25A32, SLC25A33, SLC25A4, SLC25A5, SLC2A3, SLC3A2, SLC43A3, SLC4A7, SLFN11, SLIT3, SLPI, SMAD3, SMCHD1, SMG1, SMIM14, SMOC2, SMS, SNED1, SNRPA, SNRPB, SNRPD1, SNU13, SNX21, SNX9, SOAT1, SPAG9, SPARCL1, SPRY2, SPSB1, SPTAN1, SPTBN1, SPTSSA, SQSTM1, SRGAP1, SRGN, SRM, SRPX, SRSF1, SRSF2, SRSF5, SRSF7, SS18L2, ST3GAL1, STAT3, STEAP1, STEAP2, STIP1, STK17A, STK40, STOM, STRAP, STX12, STXBP1, SULT1A1, SVEP1, SYNCRIP, TAGLN2, TASOR2, TCERG1, TCN2, TCP1, TFAM, TFPI, TFPI2, TFRC, TGFBR2, TGFBR3, TGIF1, TGS1, THBS1, TIMM23, TIPARP, TKT, TMED5, TMEM165, TMEM176A, TMEM70, TNFAIP6, TNFRSF12A, TNFRSF1A, TNRC6C, TNXB, TOMM40, TOMM5, TOP1, TPM3, TPPP3, TRAF4, TRIB1, TRIO, TRIOBP, TRIP10, TRMT10C, TSC22D2, TSHZ2, TSR1, TUBA1B, TUBA1C, TUBB2A, TUBB2B, TUBB3, TUBB4B, TUBB6, TWIST2, TXLNG, TXN, TXNRD1, UAP1, UBA2, UBAP1, UBE2D3, UBE2N, UBE2V1, UBE3A, UCK2, UGDH, UGP2, UQCRFS1, USP10, USP12, USP15, USP36, USP53, UTP18, VAPA, VASN, VAT1, VEGFA, WAPL, WDR1, WDR43, WDR45B, WDR74, WT1, XBP1, XRCC6, YBX3, YTHDF2, YWHAB, YWHAE, YWHAG, YWHAZ, ZBTB16, ZC3H11A, ZC3H15, ZDHHC9, ZFAND5, ZFP36L1, ZFP36L2, ZNF331, ZNF385A, ZNF593, ZNF800, ZPR1, ZSWIM6, ZYX

Column: 12276_2025_1573_MOESM2_ESM.xls-Supplementary_Table_13-Unnamed_49
Genes (428): A2M, ABCA6, ABCA8, ABI3BP, ADAM9, ADAMTS1, ADAMTS8, ADARB1, ADH1B, AHR, AIG1, AKAP12, AKAP9, ALDH1A1, ALDH2, ALDH6A1, ANGPT1, ANGPTL1, ANO6, ANTXR1, ANXA6, AOC3, APCDD1, APLP2, ARHGDIB, ARL6IP5, ARRDC3, ATRAID, BCL6, BMP5, C16orf89, C1QTNF7, C1RL, C1S, C7, CALCOCO2, CALM1, CALM2, CAMK2N1, CANX, CAT, CAV1, CAV2, CBR1, CBX6, CCBE1, CCDC102B, CCDC47, CD302, CD4, CD46, CD59, CD81, CD82, CDC42, CDH11, CDO1, CDS2, CEBPD, CELF2, CERS2, CES1, CFD, CFH, CHP1, CHPT1, CHRDL1, CITED2, CKB, CNBP, CNN2, COL15A1, COL6A6, COL8A1, COMT, CPED1, CPNE3, CRIM1, CRIP2, CSRP1, CYB5R1, CYB5R3, CYP20A1, CYP27A1, CYP7B1, DAAM1, DAZAP2, DCN, DCXR, DDIT3, DDX17, DDX6, DHRS3, DKK3, DNAJC3, DOCK4, DPT, DPYD, DPYSL2, DST, DUSP6, DYNC2LI1, ECH1, ECHDC2, ECM2, EDNRA, EEF1G, EGFL6, EIF4EBP2, ELN, EMP2, ENG, ENPP2, EPAS1, EPM2AIP1, ETV1, EZR, F10, FAM13A, FAT4, FBLN1, FBLN5, FCGRT, FEZ1, FGFR4, FHL1, FILIP1, FMO2, FMO3, FMOD, FN1, FNIP1, FOXF2, FOXO3, FRMD4B, FRZB, FXYD1, FXYD6, G0S2, GABARAP, GADD45A, GADD45G, GAS7, GDF10, GLG1, GLUL, GNAI1, GNPTG, GOLIM4, GPC3, GPM6B, GPX3, GSTK1, GSTM3, GSTM5, GYG1, GYPC, H6PD, HGF, HMCN1, HMGN2, HMGN3, HNRNPH1, HOXA3, HSD11B1, HSD17B12, HSPB6, ID2, IFNGR1, IGSF10, IL16, IL6ST, INMT, INSR, IRF2BP2, IRS2, ITGA1, ITGA8, ITGBL1, ITIH5, ITM2B, ITPR1, KANK2, KAT6B, KAZN, KCNS3, KCTD12, KITLG, KLHL24, LAMA2, LAMA4, LAMB1, LAPTM4A, LBH, LGMN, LIFR, LIMCH1, LIMS1, LITAF, LMBRD1, LMCD1, LMO4, LPAR1, LRP1, LRPAP1, LSAMP, LTBP1, LTBP2, LTBP4, LUM, LURAP1L, MACF1, MAF, MAL, MAMDC2, MAN1A2, MAOB, MARCKS, MAST4, MATR3, MDFI, MDM4, MEIS1, MEOX2, MFAP4, MGLL, MGP, MLXIP, MMP2, MMP23B, MOXD1, MSRB2, MXRA7, MYH10, MYLK, MYO10, NAPA, NDN, NDNF, NDRG2, NEDD9, NEXN, NFIA, NFIB, NFIX, NGRN, NKD2, NOTCH2, NPC2, NPNT, NR2F1, NR2F2, NR3C1, NRP1, NUCKS1, OLFML1, OLFML3, OSBPL9, PALLD, PAPSS2, PCDHGC3, PDE4D, PDE5A, PDK4, PDS5B, PEAK1, PEBP1, PEMT, PER1, PER2, PHACTR2, PIEZO2, PIK3R1, PKN2, PLAC9, PLEKHA5, PLEKHH2, PLS3, PLSCR4, PLTP, PLXDC2, PMP22, POLR2A, POR, PPM1K, PPP1CB, PPP1R14A, PRDM6, PRELP, PRG4, PRKG1, PRNP, PSAP, PTGDS, PTGER4, PTGIR, PTPRD, PTPRS, QSOX1, RAB8B, RAP2B, RASGEF1B, RASL12, RASSF2, RBMS3, RECK, RERG, RGCC, RGL1, RGN, RHBDD2, RHOJ, RIN2, RNASE4, RNF13, ROBO1, ROBO2, ROCK2, RORA, RUNX1T1, S1PR2, SAMHD1, SCARB2, SCGB3A1, SCN7A, SCPEP1, SDHD, SECISBP2L, SERINC1, SERINC3, SERINC5, SERPINA3, SERPINB9, SERPING1, SESN3, SETBP1, SFTPC, SGCA, SGCD, SH3D19, SLC1A5, SLC29A1, SLC35A1, SLC38A2, SLC38A5, SLC39A1, SLC40A1, SLC44A2, SLIT2, SLIT3, SMARCA2, SMARCC2, SMARCD2, SMIM14, SMPDL3A, SOD3, SPARCL1, SPINT2, SPON1, SPRY1, SPTBN1, SRGAP1, SRGN, ST3GAL4, STAT2, STEAP2, STON2, SULT1A1, SUN2, SVEP1, SYNE1, TACC1, TAGLN2, TANC1, TBC1D2B, TBL1XR1, TBX2, TCF21, TCF4, TERF2IP, TFPI, TGFBR3, TGM2, THRAP3, THUMPD1, TIMP3, TLE5, TLN1, TMBIM1, TMED4, TMEM245, TMEM47, TMEM59, TMEM9, TMOD3, TMT1A, TMTC3, TNFSF13B, TNRC6B, TNS1, TNXB, TOB1, TPCN1, TSC22D1, TSC22D3, TSPAN3, TSPAN4, TSPAN8, TSPYL1, TTC19, UACA, USP22, USP53, VGLL3, VSTM4, WASF2, WNT2, WSB1, ZBTB16, ZBTB20, ZEB2, ZFHX3, ZFP36L2, ZKSCAN1, ZMIZ1, ZNF106, ZNF302, ZYX

Column: 12276_2025_1573_MOESM2_ESM.xls-Supplementary_Table_13-Unnamed_50
Genes (466): A1BG, ACTA2, ACTB, ACTG1, ACTN1, ADAM12, ADAMTS12, ADRA2A, AEBP1, AK1, ALDH18A1, ALDH1B1, ANGPTL2, ANKH, ANKRD37, ANOS1, ANTXR1, ANXA2, APOD, ARF4, ARL2BP, ARL4C, ARMCX2, ASPN, ATF3, ATP6V0C, BACE2, BAG3, BASP1, BCAS2, BCAT1, BGN, BHLHE40, BMP1, BRD2, BST2, BTG2, C11orf24, C18orf32, C1QTNF1, C1QTNF3, C1QTNF6, C1QTNF7, C1orf198, CACYBP, CADM1, CALD1, CALU, CAMTA2, CAPG, CCN1, CCN2, CCN4, CCN5, CCND1, CD276, CD55, CD68, CD83, CD9, CD99, CDC42EP3, CDKN1A, CDKN2A, CERCAM, CH25H, CHN1, CHPF, CHST14, CILP2, CKAP4, CLEC11A, CLIC4, CMTM3, CNN2, CNN3, CNTN1, COL10A1, COL11A1, COL12A1, COL1A1, COL1A2, COL5A2, COL8A1, COL8A2, COLGALT1, COMP, COPS8, COX16, CPE, CPZ, CREB3L1, CRISPLD1, CRTAP, CRYAB, CSRNP1, CSRP2, CTHRC1, CTNNB1, CTSB, CTSK, CTSZ, CXCL2, CXCL3, CYP26A1, DAP, DDIT4, DIO2, DNAJA1, DNAJA4, DNAJB1, DNAJB4, DNAJB6, DPYSL3, DSG2, DUSP1, DUSP10, DYNLT3, EDIL3, EDNRA, EEF1A1, EEF1G, EFEMP2, EGFL6, EGR1, EGR2, EGR3, EIF2S3, EIF4A3, ELL2, EOLA2, EPHA3, ERN1, FAM3C, FAP, FBLN2, FBXO32, FIBIN, FKBP10, FKBP4, FKBP7, FKBP9, FN1, FNDC1, FOS, FOSB, FOXP1, FSCN1, FTSJ1, FZD1, GABARAP, GADD45B, GALNS, GAPDH, GAS1, GAS6, GASK1B, GDI1, GEM, GGT5, GJA1, GJB2, GLA, GLMP, GLT8D1, GLT8D2, GLUL, GNG10, GOLM1, GOPC, GPC1, GPX7, GPX8, GREM1, GRP, H1-0, H2AX, H3-3B, HAPLN3, HCFC1R1, HERPUD1, HES4, HLA-B, HLA-C, HMGN4, HOXA5, HOXB2, HOXB5, HS3ST3A1, HSP90AA1, HSP90AB1, HSPA1A, HSPA1B, HSPA2, HSPA5, HSPA6, HSPA8, HSPB1, HSPD1, HSPE1, HSPH1, HTRA1, ID1, ID3, ID4, IDS, IER2, IER3, IER5, IFFO1, IFI27, IFI6, IFRD1, IFT52, IGFL2, IL32, ILK, INHBA, IRS2, ISLR, ITGA11, ITGB5, ITGBL1, ITPRIP, JMJD6, JUN, JUNB, KCNE4, KDELR2, KDELR3, KIAA1217, KIF26B, KIFAP3, KLF10, KLF6, LAMP5, LDOC1, LEF1, LMCD1, LMO7, LOXL1, LOXL2, LRRC15, LUM, MAFB, MAFF, MAGED1, MAGED2, MAPRE2, MARCKSL1, MARVELD1, MATN3, MBOAT2, MDK, MFAP2, MICAL2, MID1, MIF, MITF, MMP11, MMP14, MMP19, MMP2, MORF4L2, MSRB3, MXRA5, MXRA8, MYH9, MYL9, NDUFA12, NEK6, NET1, NFKBIA, NFKBIZ, NGRN, NLGN4X, NME2, NOX4, NPTX2, NR4A1, NR4A2, NR4A3, NREP, NRP2, NT5E, NTM, NUAK1, NXN, OLFML2B, OLFML3, OMD, OSR2, P3H1, P3H4, P4HA1, P4HA3, P4HB, PABPC1, PALLD, PAM, PAPSS1, PARVA, PCOLCE, PCSK5, PDGFC, PDGFRL, PDK3, PDLIM3, PDLIM5, PDLIM7, PEA15, PERP, PFN2, PGK1, PKM, PLK2, PLK3, PLOD1, PLOD2, PMAIP1, PMEPA1, PML, PODNL1, POSTN, PPIC, PPP1R15A, PRDX4, PRELP, PRRX1, PRSS23, PTGER3, PTK7, PTP4A1, PTPN14, PTTG1IP, PYCR1, RAB23, RAB31, RAI14, RASD1, RBM3, RCAN2, RCN1, RCN3, RERG, RGCC, RGS16, RGS2, RGS3, RHOA, RHOB, RHOD, RIN2, RNF144A, ROR2, RPN1, RUNX2, SCARF2, SDC1, SEC13, SERPINH1, SERTAD1, SFRP2, SFRP4, SH3BGRL, SHISA4, SHISA5, SKIL, SLC12A8, SLC16A3, SLC38A5, SLC39A13, SLC39A14, SLC44A1, SLC66A3, SMAD1, SMCO4, SMIM3, SMOC2, SMYD3, SNAI1, SNAI2, SNX7, SORBS3, SPARC, SPATS2L, SPG21, SPHK1, SPOCK1, SPON1, SQSTM1, SRPX2, SSPN, SSR3, STK17B, SUGCT, SULF1, SULF2, SUMO3, SYAP1, SYT1, SYTL2, TAGLN, TCEAL7, TCF12, TCF4, TDRP, TENM3, TES, TGFB1I1, TGFBI, THBS2, THY1, TIMP3, TM9SF1, TMED2, TMEM109, TMEM119, TMEM200A, TMEM263, TMEM45A, TNFAIP3, TNFAIP6, TOB1, TOM1, TPBG, TPM1, TPM4, TPST2, TRIM59, TSC22D3, TSKU, TSPO, TSPYL2, TUBA1A, TUBA1B, TUBA1C, TUBB, TUBB2A, TUBB2B, TUBB3, TUBB4B, TUSC3, UBC, UBE2V1, UBQLN2, UBTD1, UNC5B, VAT1, VCAM1, VCAN, VGLL4, VIM, VOPP1, VSNL1, XBP1, YWHAZ, ZBTB21, ZC3H12A, ZEB1, ZFAND2A, ZFHX4, ZFP36, ZFP36L1, ZNF331, ZNF503
